Gene lists read by software from the paper's tables and supplementary files (Rummagene). Names were converted to human gene symbols, whatever the organism studied; row order is not kept.

Genes (587): ABCA1, ABCD2, ABCF1, ACLY, ACTG1, ACTN1, ACTN4, ADK, ADRM1, AIMP1, AIP, ALCAM, ALDOA, ALYREF, AMPD2, ANXA1, ANXA2, ANXA3, ANXA4, ANXA5, ANXA8, AP2A1, AP2B1, APEX1, API5, APMAP, ARF3, ARF4, ARPC3, ARPC4, ASNS, ATP5ME, ATP5MG, ATP5PO, BAG2, BAG6, BAK1, BASP1, BAX, BCAP31, BID, BLOC1S1, BLVRB, BOLA2, BST2, BTF3, BUD31, BZW2, C12orf57, C1QBP, CALD1, CALR, CALU, CAND1, CAP1, CAPZB, CASP3, CASP7, CBR1, CBX3, CCAR1, CCN6, CCNA2, CCT6A, CDC37, CDC73, CDK1, CDK2, CDK3, CDK6, CDK7, CDK9, CDV3, CFDP1, CHAC2, CIRBP, CISD2, CKAP4, CKAP5, CLIC1, CLIC4, CLIP1, CLPP, CMBL, CNBP, CNN2, CNPY2, CNPY3, COASY, COPB1, COPE, COPG1, COPRS, COPS4, COPS5, COPZ1, COQ9, COTL1, COX5A, COX5B, COX6C, CPT1A, CRIP1, CRIP2, CRK, CSDE1, CSE1L, CSN3, CSNK2B, CSTF2, CUTA, CWC15, CYCS, DAB2, DAD1, DBNL, DCPS, DCTN1, DCTN2, DCUN1D5, DCXR, DDAH1, DDX1, DDX17, DDX21, DDX23, DDX24, DDX42, DDX5, DECR1, DEK, DENR, DFFA, DHX9, DIDO1, DMD, DPM3, DPY30, DRG1, DTD1, DUT, ECE1, ECH1, ECPAS, EDF1, EEF1A1, EEF1B2, EEF1G, EEF2, EFHD2, EGFR, EIF1, EIF3A, EIF3B, EIF3C, EIF3G, EIF3H, EIF3I, EIF3J, EIF3K, EIF3M, ELOB, ELOC, ELP5, EMD, EMG1, ENY2, ERCC1, ERH, ERP29, ERP44, ETFA, ETFB, EWSR1, EXOC4, FAF2, FDPS, FIS1, FKBP2, FKBP3, FKBP4, FLNA, FLNB, FOXK1, FUBP1, FUBP3, FUS, G3BP1, G3BP2, GALK1, GANAB, GATD3, GCN1, GCSH, GINS3, GINS4, GIPC1, GLRX5, GNL1, GOSR2, GRB2, GRHPR, GSE1, GSTK1, GSTM3, GSTO1, GTF2I, HCCS, HDDC2, HDGF, HEBP1, HGS, HIBCH, HINT1, HK1, HK2, HMGA1, HMGB1, HMGB2, HMGB3, HMOX2, HNRNPC, HNRNPD, HNRNPF, HNRNPK, HNRNPL, HNRNPR, HNRNPU, HPDL, HSD17B10, HSDL2, HSPA5, HSPA8, HSPA9, HSPB8, HUWE1, HYOU1, ICAM1, IDH3A, IGBP1, IMMT, INF2, INPPL1, IPO11, IPO4, IPO5, IPO7, IPO8, IPO9, ISG15, ISY1, JPT1, KHSRP, KIF11, KIF5B, KPNB1, KTN1, KYNU, L1CAM, LAMP1, LASP1, LDHA, LDHB, LETM1, LGMN, LHX8, LMAN2, LSM12, LSM3, LSM4, LSM5, LYAR, MADD, MAGOHB, MAP4, MAT2B, MATR3, MCM2, MCM3, MCM5, MCM6, MED4, MIF, MMAB, MPZL1, MRI1, MRM1, MSH2, MT-CYB, MTAP, MTDH, MTPN, MYG1, MYL6, MYO1E, MYOF, NAA50, NACA, NAGK, NASP, NCKAP1, NEDD8, NFS1, NGDN, NME1, NME2, NOLC1, NONO, NPM1, NPM3, NQO1, NQO2, NRDC, NSUN2, NTMT1, NUCKS1, NUDC, NUDT21, NUDT5, NUTF2, OAS3, OGA, OGFR, OGT, ORC6, OSGEP, OTUB1, P4HB, PA2G4, PABPN1, PALLD, PAM16, PARK7, PARP1, PAWR, PBK, PCBP1, PCBP2, PCLAF, PCNA, PCNP, PDCD5, PDCD6, PDE3A, PDIA6, PDS5A, PDXK, PEBP1, PELP1, PEX19, PFDN1, PFDN2, PFDN4, PFDN5, PGAM1, PGK1, PGM1, PGP, PHB1, PHB2, PHGDH, PIN1, PIN4, PIP, PKN1, PLIN2, PLIN3, PMPCB, PODXL, POLR1G, POLR2B, POLR2C, PPIA, PPIB, PPID, PPIF, PPIH, PPIL1, PPIL3, PPM1G, PPP1CA, PPP1CB, PPP1R13L, PPP1R2, PPP1R3A, PPT1, PQBP1, PRAF2, PRDX1, PRDX2, PRDX3, PRDX5, PRDX6, PRKDC, PRSS3, PSMD1, PSMD2, PSMD5, PSMD9, PSME1, PSME3, PSMG1, PSMG4, PTBP1, PTMA, PTMS, PTPA, PURB, PYCR2, QDPR, QKI, RAB10, RAB14, RAB1A, RAB5A, RAB5C, RAB6A, RAB7A, RAB8A, RAC1, RAN, RBBP4, RBM10, RBM28, RBM39, RBM4, RBX1, RCC1, RDH13, REEP5, RFC3, RFC4, RFC5, RHOA, RIDA, RMDN3, RNF40, ROCK2, RPA1, RPP38, RRAS, RRBP1, RRP12, RTN3, S100A6, S100P, SAE1, SAR1A, SARNP, SART3, SCP2, SDF2, SDSL, SEPTIN12, SEPTIN8, SET, SF3A1, SF3A3, SF3B1, SF3B2, SF3B5, SFXN1, SGTA, SIRT1, SKP1, SLIRP, SMC1A, SMC2, SMC3, SMC4, SND1, SNRPA, SNRPD1, SNRPD2, SNRPD3, SNX12, SNX3, SNX5, SPAG1, SPAG5, SPC24, SRA1, SRP14, SRP19, SRP72, SRPRB, SRRT, SRSF1, SRSF4, SRSF8, SRXN1, SSBP1, SSRP1, STIP1, STMN1, STRAP, STRN, STX10, STX12, STX16, SUGT1, SUMF2, SUMO1, SUMO3, SUPT6H, SURF2, SYK, SYMPK, TACC3, TBCA, TBCB, TBCC, TCEA1, TES, TFAM, TFRC, TIMM50, TIPRL, TJP2, TKT, TLN1, TMCO1, TMED9, TMX1, TNPO1, TOMM20, TOP2A, TOX4, TP53RK, TPD52L2, TPM2, TPM3, TPM4, TPR, TPT1, TPX2, TRIB1, TRIM28, TSFM, TSN, TSR1, TTC1, TUFM, TWF1, TXNL1, U2AF1, UBA1, UBAP2, UBE2C, UBE2I, UBE2K, UBE2M, UBE2N, UBE2T, UBL4A, UCHL5, UFD1, UPF1, UQCRH, UQCRQ, USO1, UTP23, VAMP3, VAMP8, VAPB, VASN, VASP, VBP1, VDAC1, VDAC2, VPS28, VTA1, WASF2, WBP11, WDR5, WDR70, XPO1, XRCC1, XRCC5, XRCC6, XRN2, XTBD1, YBX3, ZC3H4, ZNRF2, ZWINT, ZYX
Column: pone.0058456.s008.xls-3_No_Change_with_MG132-Unnamed_1

Paper: PMC3592840 (part 3 of 3)
